Paper: PMC11448874
Source: Rummagene, which extracts columns of genes from supplementary tables. Genes are given as human symbols even where the study used another organism, and not in the table's order.

Column: JEM_20231152_TableS5.docx-0-Protein
Genes (23): IFNA1 IFNA10 IFNA14 IFNA16 IFNA17 IFNA2 IFNA21 IFNA4 IFNA5 IFNA6 IFNA7 IFNA8 IFNB1 IFNE IFNG IFNK IFNL1 IFNL4 IFNW1 IL17A IL17F IL22 IL6
